Paper: PMC11449907 (part 2 of 2)
Source: Rummagene, which extracts columns of genes from supplementary tables. Genes are given as human symbols even where the study used another organism, and not in the table's order.

Column: 41698_2024_708_MOESM3_ESM.xlsx-S2d-Supplementary_Data_2d_Differential_expression_analysis_result_with_statistical_significance_between_PBL_and_ACC
Genes (143): SLC27A4, ZCCHC3, SMARCA4, OPLAH, PDXDC1, TM9SF2, SSR3, RAB3D, SEC24D, UBA5, PNLIPRP2, CHID1, RBX1, DPF2, CUZD1, HMGA2, SRPRA, GTF2F2, CTSC, SETMAR, FBP1, GTF3C2, ACAD9, MTARC2, SEL1L, LPCAT3, MAOA, CTRB2, GOLPH3L, PPP4R3B, ERGIC3, COBLL1, VPS26B, ALDH1L1, PRPF39, ALG2, EEF1A2, HMG20A, CAPN6, CDK2, NCBP3, NFYC, UAP1, ELMO2, SDHC, AK4, SEC24A, CCAR2, FN3K, RCC2, TMEM214, HSD17B4, PNLIP, OCIAD1, HAX1, EXOSC4, PBRM1, H3C15, CRAT, EHHADH, ZFPL1, AP1G2, PHF6, TOMM70, RRBP1, TBL2, PTPN12, SPRYD4, BET1L, ALDOB, RABGAP1, CRELD2, PLA2G1B, SLC25A4, LMF2, NASP, SPAG7, SLC35B2, CIAPIN1, COG7, FLYWCH2, PDIA2, SERPINI2, SRSF9, BAG1, ABR, MCCC1, ETFDH, SMAD4, SEC23B, CLPB, ACBD3, CUL1, IGF2BP1, SDHB, ARFGAP3, H1-5, SEC63, NUCB2, REEP5, RER1, MYO1C, RAB27B, FAM20B, DNAJC11, MFAP2, SLC2A1, EXOSC6, NOMO1, FAM162A, ADAM9, SEC16A, SLITRK5, LRRC41, RRM1, ARMCX3, HDHD3, CD44, CBX1, NES, PLD3, IGF2BP2, TMEM126A, EPHX1, PGM5, GOLGA3, BCAP31, NDUFAF2, ALDH1L2, PDIA5, TM9SF4, GFM1, COIL, DLG1, EXOSC1, HID1, SLC25A5, CIB1, NCLN, AFG2B, ACAT1, CPT1A, FKBP11

Column: 41698_2024_708_MOESM4_ESM.xlsx-ACC_biomarker-Supplementary_Data_3a_ACC-specifc_protein_biomarkers
Genes (1272): LSP1, SRSF1, PHF5A, ZNF638, MCM4, P4HA1, SERPINI1, SNRPB2, FUCA1, SUPV3L1, RAP1GAP2, TBC1D24, ABCB7, LMF2, SREK1, SMARCE1, SNRPF, SERPINF1, GEMIN5, CERS2, SDCBP, PTPN11, NAPG, TAPBP, GSTP1, MICOS13, RPL30, MLF2, NUP210, LGALSL, COPG2, LRPAP1, UBL4A, SERPINA4, SLC39A14, ADA, F12, ELOB, PNLIP, ATXN10, SUPT6H, ALDH4A1, DARS2, CHID1, GBP1, ELAVL1, EIF2AK2, MEST, HLA-C, DEPTOR, TPP1, PLD3, CSTF2, PRAF2, PIP4K2C, UBAP2L, PNLIPRP2, HBS1L, STX7, ACAD9, DNAJC11, MRPL23, COL12A1, VPS26B, PHB2, TSFM, SLC12A7, EFEMP1, GPHN, MRPL4, KSR1, HSPH1, BCS1L, ANKRD28, SEC61A1, HMGA1, MRPL22, NCOA5, CPSF3, PDIA2, CRABP2, PRSS3, ARMC1, CLPB, MAT1A, TFAM, FBXO2, PPAT, MAPK13, STAT5B, NARS2, RBBP7, LRRC40, ALDH9A1, TM9SF2, PPP1R14B, SNAPIN, PFN2, STX12, EPB41, RPLP1, IDE, HEXA, RPRD1B, MMAB, STARD10, IFI30, CRELD2, HEBP1, ATP5PF, RPL23, MCM5, H2BC1, MRPL39, ARFGAP2, CPNE1, CNOT2, SERPINA5, TTC1, CUZD1, PGLYRP2, ATP5PO, RPL13, NUP54, CTSB, PBXIP1, RIC8A, RPL27, SFXN2, TMEM126A, NDUFS8, MCCC1, ELAC2, ELP3, HSD17B4, VPS25, SUSD2, SEC23B, PLP2, OPLAH, NIPSNAP2, EPB41L3, FNDC3A, MCAT, FKBP4, IGSF8, TAGLN, PLXDC2, NEK7, HIP1R, FSCN1, DNPH1, SNX1, MAPK14, NMD3, DCUN1D1, GOLT1B, ATOX1, SRSF7, PTPN6, GNA13, ACSL6, DYNLT3, OLFML3, NME1, UBE3C, COQ5, PRP4K, RALY, RAB4B, NDUFS5, ASPH, BDH1, TIMP1, VDAC2, HNRNPAB, MRRF, ATP5PD, PWP2, FLRT2, IGF2R, FAM162A, PAPOLA, NUDT4, MRPL2, PRPF6, DERL1, TRMT6, SEPTIN10, RCC2, SHC1, CENPV, AQR, IDH2, GDAP1, FKBP2, PFKP, MAOA, CHMP1A, MCM6, CTSH, PM20D2, CHAMP1, ARRB1, RAE1, LZTFL1, OXSM, ACBD3, MRPL15, TOMM20, FERMT3, XPO5, GMPR2, NDUFV3, SAE1, TOP2B, HACD3, RMDN1, ADNP, MYL9, BAZ1B, QTRT1, MSI1, PODXL, SPCS3, EHHADH, MYO1C, RPL31, ITIH1, MESD, PLXNA2, ACAA2, LMAN2, APOE, PPM1B, RRBP1, LGALS3, NCDN, MIF, SPTLC1, RPS21, SRPRA, SEC63, PTGFRN, RBM17, NDRG2, TMED9, AIFM1, PABPN1, PGGT1B, RAD21, ZC3HAV1, LARP1, SART1, RABL6, TIMM8A, COPS3, CDK9, EPM2AIP1, HPX, CDC42BPB, IDUA, TUBB, RPS3, RPS5, NCLN, RABEP1, RIGI, AKR7A3, TRAP1, NQO2, MPI, MRPS34, TIMM9, RPS6, SYCN, PANK4, LSR, UTRN, CLUH, QTRT2, APPL1, PHIP, DBN1, TM9SF4, PRPF40A, AIP, ABAT, GTF2F1, CMPK2, IFI16, RANBP2, ABCD3, GSTM2, NPM3, SRSF9, LTBP4, PALLD, SEL1L, ARPC5, ACSF2, PCOLCE, SNX27, NAA50, MTHFD1L, MRPL50, PDLIM7, DHX29, YTHDC2, METTL3, PDGFRB, OSTF1, SPINT2, PTGES3, FUNDC2, BROX, PAICS, FLAD1, ALG1, SERPINI2, COXFA4, TARS2, CNPY2, RAD23A, TMED10, AK3, COG5, ATAD1, DLGAP4, AK4, MYH10, SNTB1, CACYBP, NXF1, PLEKHO2, NDUFS4, CD163, PTK7, QDPR, BTD, BCAT1, HNRNPH2, CC2D1A, OCRL, PTDSS1, BASP1, SRPRB, AARS2, VPS28, GIPC1, SON, ALDOC, WDR18, MRPL11, ACSL3, MOV10, NAGA, MSI2, CPOX, AHSA1, NRCAM, MRPL16, TMEM70, PLOD1, TCIRG1, POFUT1, TSTD1, BRCC3, RAB31, HSD17B10, SYK, RAVER1, DUSP23, PCNA, APOL2, TJP2, BAG2, TGFB1I1, PLBD2, MAP2, ERGIC3, PSIP1, RFC4, CTSS, HNRNPH1, MANBA, AP1G2, FASN, MRPS21, OSGEP, C8orf82, LACTB, PSMB5, MRPL49, KIF2A, PYCARD, FAM91A1, NDUFS7, FBXO22, PCCA, DLG1, SDHB, RCN2, REG3G, LSM7, KIF1A, FDXR, NDRG3, SFN, CTRC, PFDN1, OGT, DIAPH2, FHL3, ACAD8, RPS16, MRPL14, DNAJC13, C9, ADPGK, FASTKD4, THBS2, ALDOB, AGPAT1, STXBP1, PSMB9, DDX21, MRPL17, MRPL55, ACAT1, OGFR, ATP5MF, CHGA, RPL11, CRIP1, VDAC1, POLR2H, GNAQ, IGFBP2, COMTD1, RPL36, GALNT3, PLBD1, SERPINF2, ARFGEF1, MAN1A1, OSBPL2, HTATIP2, NPC2, HACL1, MRPL9, ITIH2, DDAH1, CPA2, PPP3CA, MRPS16, SNAP29, TMEM214, DNASE2, PTPN1, LONP1, ALG5, COG2, GLB1, PDE12, BCAP31, WRNIP1, MCM7, TAGLN2, HNRNPK, MAPRE3, THY1, ARHGEF2, PRPSAP2, GPD1L, RPS29, PLA2G1B, TMEM192, PDK1, CBX3, GPX7, TMED3, NUP85, EPHX2, HNRNPC, COLGALT1, NUP43, GMFG, MRPL1, SPINK1, PAK1, NSDHL, CPPED1, CSTF2T, TBL1XR1, VPS37B, SAFB2, NMNAT3, GOLIM4, PDIA5, OVCA2, MRPS2, PRTN3, SARS2, ACADSB, AAAS, CNRIP1, NDUFB3, POLDIP2, LRBA, GMPS, TOR1AIP2, MRPL46, PPIL1, CSTF1, TWF2, RPS27, NUP37, LRG1, MRPL21, SPCS1, KNG1, TOP1, SLC25A5, DLG3, PARP9, RAN, PXN, DCD, LYZ, DNAJB1, LTBP2, ATPAF2, DFFA, ITGA2, EML1, CARM1, EPHX1, FYTTD1, MCU, TESC, AUH, TRIM28, LANCL2, SUMO1, SNX17, PAIP1, RNF213, ERGIC2, KHSRP, MRPL54, HAX1, RPRD2, ERP27, GCLM, UQCRQ, RPS10, RPS23, PLAA, PUS7, UNC119B, UBE2I, SERPINH1, CHD4, PARP1, IMPA2, DDX42, MOCS3, ADSS2, DDI2, COBLL1, LGALS9, LRP1, AS3MT, ARMCX1, LSM14B, PHYHIPL, COPS7B, MAPRE2, TCOF1, NES, GBA1, CREB1, ALDH6A1, CNOT12, RHOT2, TP53BP1, SEC24A, ARIH1, KIAA1217, HSD17B8, HIGD2A, MTPAP, SDSL, PUF60, RAB11FIP1, CLMN, NAPRT, ENO2, VPS16, SFXN3, SND1, EEF1A2, NUP35, SART3, COX6C, PBX1, ACOT7, G6PD, FKBP5, DCTD, SEC61B, ANK3, ETFDH, TBC1D17, CHCHD4, SMAD3, RPL18A, CPT2, GRSF1, PRCP, GPC6, RPL28, C1QB, FLII, ISOC2, SCLY, CZIB, HDHD3, COMP, PCCB, RPL22, RDH14, HNRNPDL, AAMDC, H3C15, CDC5L, SRP68, EXOSC4, PDCD4, CLU, REEP5, HSPA4L, DHRS7B, VASP, RAD23B, NDUFB9, KDM1A, CTHRC1, MRPL45, STRN4, HK1, MRPS10, NFS1, MRPS18B, VTN, BABAM2, TBXAS1, UBA2, MAVS, C1R, TXNRD2, CTBP2, PPP2R5A, ABCB6, CDH13, AGMAT, GIPC2, RPS3A, CUL4A, IDI1, SDHC, POGLUT1, MEP1A, HMOX1, SEPTIN9, PPWD1, METAP2, FAM20B, NUP160, RPL22L1, RAC2, TMED1, SSR1, ATPAF1, CHORDC1, TMT1B, WBP11, FBP1, PRPS2, MRPL41, DHCR7, GTF2I, ALG2, SRSF10, PPM1A, MYEF2, ITPR2, SF3B4, SEC23A, BPHL, CTSC, LGALS3BP, ZYX, CHTOP, ATP2A3, UFSP2, RPS28, SNRPE, RBM42, REEP6, ABHD10, LTBP1, THOC2, LDHB, CNN2, PGRMC1, TIMCC, SLK, LGMN, SLC30A9, REG1A, MRPS25, NNT, ABRACL, PIN4, LSM3, TMED6, UBA5, MRPS14, TNPO3, MAP2K1, ALDH1L2, SNX4, RBP1, PIN1, SCO1, ALDH1L1, MMUT, ME2, HDGFL3, PDPR, IMPACT, ALYREF, ERH, MRPL13, EEA1, XRN2, BCKDHB, HCFC1, DNM1L, PRUNE1, FXR2, GALK2, NSUN2, ACP1, MTX1, ARHGDIB, SGPL1, SLC25A22, ICAM1, LYPLAL1, USP47, ORM2, ACOX3, RPS8, NELFB, CPB1, GNB4, TBL3, CKAP5, SKIC3, ESRP1, GTF3C5, CTPS1, SRRT, SERPINB6, UBXN4, HRG, NCBP2, MRPS6, ARPC1B, FIP1L1, OCIAD1, SNRPD3, MRC2, NUP133, GATM, MRPL38, TIPRL, UBE3A, POLR2C, HSPA12A, FBLN1, PDCD6, SYNE1, CP, YARS2, DHX30, GCA, CIB1, TM9SF1, PABPC4, SEC24D, BET1L, SMS, TRIM4, FBLN5, C5, FN3K, SLITRK5, TBCD, SF3A2, ABCB10, GOLPH3L, PPP2R1B, CPSF1, RPL4, RDH11, TMLHE, AGT, C8G, C4B, SMARCA4, GSK3B, CBR4, NUP98, PFAS, AKAP12, SNRPC, TIGAR, SERPINB9, LSM8, LARS2, CTSZ, THOC6, CRAT, CLPS, DIAPH1, NAA25, RAB4A, ATP9A, INSR, RBBP9, PPP1CC, DBT, CFI, NOMO1, SPR, ITGB2, PLGRKT, PEX11B, PPIF, PREB, ZFPL1, NOP10, HS1BP3, DIABLO, PRRC2C, BORCS6, PPP1R8, TIMM13, DBR1, BAG1, SDR39U1, CELA3B, HINT2, SNW1, HEXB, BCAS2, TIA1, SCPEP1, SMYD5, UBQLN4, GADD45GIP1, RPL14, KIF21A, PGAM5, SUPT5H, NENF, ITPR3, H3C1, F2, CFHR1, CD14, OGA, FDX1, OS9, NOP2, REG1B, LMO7, SRPK1, HDDC3, SLC33A1, XPOT, RAB25, SCYL2, SCG3, ZNF326, SSR4, HID1, RPL10, RPL32, TPMT, CYB5A, NAE1, SRP19, STMN1, NUCB1, MDK, HDAC2, VDAC3, ZC3H15, C8A, HSPA13, MAPK9, TOMM70, KRTCAP2, RANGAP1, DUT, MTA2, UBQLN2, ATP5F1C, CPSF2, WDFY1, SMARCA5, MRPS18A, ABCF2, EPCAM, UBE2O, NUDT9, RPL7, SLC1A5, DENND4A, MRPS7, ATP5ME, PDK3, PLEKHA5, ECHDC3, STRN3, ARFGAP3, DDX46, SLC3A2, TXNRD1, KPNA3, PITHD1, MCM2, LLGL2, ABCD1, DCAF7, IGK, RCN3, SIN3A, RABGGTA, RAB3D, TCERG1, PTP4A2, INTS3, RPA2, LPCAT3, TWF1, U2SURP, KCTD14, DSG1, IGH, USP39, SEH1L, GALE, PDLIM2, MRPL27, EPS8, MRPL19, FAHD2A, PPP1R12A, MARCHF5, NLN, PLG, SLC35B2, BCAT2, FDPS, PON2, SCOC, MCCC2, PSPC1, MGAT1, VIL1, NNMT, IPO4, LMCD1, WDR5, PPM1G, ANP32E, PHGDH, SEC22B, SNRPD2, MRPL37, NUP107, PPP4C, COG7, RPL37A, S100A16, GATAD2B, CLIC1, DTYMK, TPD52, EDC4, SAP18, IGFBP7, NDUFB10, LETM1, HSPBP1, THOP1, CPVL, ANP32A, PDXDC1, TC2N, DDRGK1, TAF15, TSG101, TUBB3, ARMCX3, GCDH, RPA1, EXOSC2, APIP, UAP1, FMOD, RBM15, CIRBP, MAGED2, CPT1A, ANXA7, RNASET2, TEX10, PLRG1, RIDA, RNMT, MRPS27, SURF1, ZNRD2, EMC3, SERPINA3, HIBCH, P3H1, HSDL2, PAFAH1B3, DPYSL3, SFXN1, LARP7, PPP4R2, SMC3, UGDH, AGO1, TMED4, NAP1L1, CST3, SCRIB, ENY2, HNRNPA0, SH3GLB1, SMARCD2, TAP1, TBC1D9B, CFB, PROS1, GUSB, CASP1, CSTF3, ENAH, GGH, RPE, DCPS, NASP, SLC27A4, HSP90AB1, GMPPB, DPEP1, NDUFAF4, GOLGA3, SBSN, TMEM263, RPL35A, SF3B6, POLR2A, SNRPD1, JPT1, SAFB, APPL2, COG1, SIL1, PSMB10, SRA1, DRAP1, H6PD, ACOT13, MSRA, CTRB2, MMS19, PBDC1, C4BPA, RPS24, MGMT, CLPP, MFN2, MRPL24, SP100, ESYT2, COASY, UBXN6, MRPS5, PRPF3, FEN1, RBM26, SMCHD1, HTATSF1, PRRC2A, MRPL3, SLC25A4, ALCAM, WDR13, ECHDC1, HGD, RPL18, STAU1, CRTAP, TFCP2, RNF20, XTBD1, PELP1, CHCHD6, FBLIM1, SGSH, FKBP11, HCLS1, MRPL47, INF2, SLC25A12, CNOT9, ISOC1, RALGAPB, COPS7A, TRMT10C, C1QC, CCDC50, NCOA2, BRI3BP, THNSL1, MRPS26, IVD, MACF1, RAB35, CEL, DTX3L, MRPS30, GNPNAT1, MAN2B1, ATP2B1, LXN, NEDD8-MDP1, NUP88, FXR1, HEXIM1, PYGL, MSH2, LARS1, GGACT, RER1, TOMM40, HSPD1, RACK1, TFRC, GSDMD, CORO1A, NDUFAF2, QNG1, APOO, FKBP8, MIX23, NDUFB11, PPIL3, PNPT1, C1QA, MAP2K4, FOXRED1, TRMT1L, CALML5, CYP27A1, ME1, PUS1, DDX23, DHX36, ERO1B, RFC3, MIA3, SSR3, ATP5MG, SKP1, OAS3, C8B, PRDX3, POLR2E, UBTF, ECE1, RBM12B, QSOX2, MYOF, ACADS, MTOR, TUBGCP6, UBXN7, ARFGEF2, LAMTOR2, PRKCD, DSC1, SIAE, MLEC, AEBP1, DNAJC3, F11R, PSAT1, IRF2BP2, SEC16A, NCBP1, RPL15, DAD1, FH, GFM1, L2HGDH, STAT1, RPS12, LPCAT2, PMVK, MTARC2, RPS17, GALNT7, DAP3, PFKM, WASL, CPSF6, CHDH, POLR2B, NHLRC2, NUDCD1, PIGT, AMACR, DPM3, FMR1, CPD, NECAP2, RPA3, TMCO1, MAT2A, AACS, MRPS31, LAS1L, ASNS, SPARC, SPRYD4, CADM1, ABCF3, MAN2B2, SWAP70, ACADVL, PTCD3, MON2, CYP51A1, NHP2, PCBD2, KBTBD11, ITGAV, TBL2, GET3

Column: 41698_2024_708_MOESM4_ESM.xlsx-PBL_biomarker-Supplementary_Data_3b_PBL-specifc_protein_biomarkers
Genes (1151): VPS28, CLIC1, VDAC3, DCAF7, SAFB, PLAA, GMPR2, NUDT4, GET3, NSUN2, DOCK1, LBR, MRPS6, RPL36, TIMM8A, CD276, FSCN1, OGFR, SFPQ, CBR4, TOP1, NAGA, RPS8, GNB4, MRPL48, TOMM20, TBCB, AARS2, GIPC2, IGFBP7, HDAC1, ACOT13, CDC73, GATM, ALDH4A1, NONO, PSIP1, RAD23A, ABRACL, MRPL13, RPL28, CHDH, MEST, GCA, DAP3, CPSF3, MCAT, GIPC1, ANP32E, UBE3A, CPPED1, GPX7, MRPL21, ARHGEF1, GDAP1, UGDH, PES1, DPF2, MCCC1, MATN4, CEMIP2, RNASET2, C7, MRPL27, PFKP, VWF, RPL35, DCPS, NME1, ERP27, CDC42BPB, RBM17, CARMIL1, KAT7, PPP4R2, MAN2B1, RPL27, HRG, EPX, PBRM1, SRRM1, FXR1, PFN2, STRN4, POLDIP2, GEMIN5, LAGE3, SSR1, FASTKD4, CTPS2, MRPL23, SLC25A22, CDH13, MAP2K4, LSM7, RPL18A, PTK7, SERPINI2, DUSP23, NPM3, DIMT1, EPM2AIP1, IGF2BP1, CAMK2D, TRAPPC3, SNU13, COL3A1, RALY, MSRA, SNAPIN, RAB11B, CTBP2, CIAPIN1, KHSRP, SF3B3, MYEF2, SPCS3, HDGFL3, LTBP1, SMARCE1, TCEA1, NUP98, EXOSC4, COIL, PDE6D, PAK1, PNO1, TP53BP1, AMACR, BCAT1, PSMB10, CHMP1A, PSAP, CD14, IDI1, TWF2, CNRIP1, DNM1L, FDPS, ZNF428, SUPT5H, GADD45GIP1, PODXL, RAB31, APOO, LSM6, THOC2, FASN, GTF2F1, EXOSC2, ARID3A, OPTN, SUPT6H, RPL7, PRP4K, MFN2, ATG4B, MRPL22, GGH, CACYBP, USP10, DRAP1, DPM3, MEMO1, UBQLN4, LAMC1, MRPL24, GTF2F2, VWA1, PGM5, GPC6, WTAP, GABPA, TFCP2, M6PR, LGALSL, SRSF10, BCAT2, MIF, GATAD2B, TSN, NUDT9, NES, MNDA, MAGED2, CA4, QNG1, BPHL, IRF2BP1, PPP4C, RBM22, RPRD1B, SCPEP1, RPL34, ELP3, RPL30, SERPINB9, OCRL, NDUFB9, WDR18, MRPL50, KRTCAP2, ENAH, FMOD, MRPS11, TSR1, PAIP1, TPP1, DDI2, ATOX1, ATP5ME, CPSF2, TMT1B, CREB1, HMOX1, WDR13, CAPS, MAPRE2, STXBP1, RPL23, BGN, ARPC1B, VTN, GPHN, HMG20A, SERPINA3, RPS10, SIAE, CSTF2T, EML1, SRSF7, BCL2L13, RAE1, PTPN6, MME, ADSS2, CASP6, TRMT6, PSPC1, ATPAF1, VPS25, REG3G, NOP2, TBC1D24, SLC2A1, HNRNPK, RCN2, TAX1BP3, ITGA2, PQBP1, SMC3, NEK7, EFEMP1, PMVK, KIF21A, TTC1, KPNA3, PEA15, COL12A1, UBXN4, JPT1, DIABLO, RHOT2, EPPK1, AEBP1, DNASE2, RPS17, ANP32A, DLGAP4, SNX12, PPM1H, ELAC2, DCPH1, UBA2, INTS3, ITGAV, FLYWCH2, PXDN, GPKOW, SPINK1, RPA1, ITPR2, SEPTIN9, HMGB2, IPO9, GLB1, SSB, CTSC, SRSF9, MRPS34, KDM1A, LAMTOR3, PUF60, CP, DYNLL2, GRB2, RPL11, NIPSNAP1, CNOT2, MAPK13, MRPL14, CLU, POLR2A, PFDN1, PAICS, CC2D1A, BPGM, PFKM, VPS16, RPL31, PDCD5, MRPL17, MOV10, NENF, YWHAZ, ZC3HAV1L, RPS4Y1, EDC4, CKAP5, NLN, C4B, COL4A1, GSTM3, NUP43, CYP51A1, RPL35A, TRAP1, CD44, SNRPD2, THBS2, KHDRBS1, MRPL9, S100A16, LTBP4, CRTAP, PTPRC, NRCAM, LSR, CCDC12, NEDD8-MDP1, UBE2I, HAAO, SNTB1, ADAM9, NASP, CDKN2AIP, TCERG1, F13A1, PDLIM7, MRPS5, HEXB, APOE, GALE, TEX10, TRIP12, LRRC41, POLR2C, C9, RPL13, NUP88, PDCD4, RBM12B, PPM1G, HUWE1, HNRNPAB, ABAT, STAT1, MRPS26, SH3PXD2B, THY1, UBTF, PTGES3, PGLYRP2, LSP1, GSTM2, RBX1, RCN3, XPO5, C8G, NDUFS5, XRN2, RPL21, TP53RK, UFSP2, GCLM, ITPR3, GSDMD, SNW1, HCFC1, ITPRID2, CCDC50, MCM6, TMED1, LRRC40, NRDC, SNRPD1, UBAP2L, SNRPA1, FREM2, PHIP, ARIH1, SPARC, STX6, MRPS2, CDK2, BAG2, PLXDC2, AACS, NUP85, H6PD, FMR1, ITPA, MRRF, SET, C1QC, MRPL41, LRP1, FBLIM1, STX12, DUT, GBP1, H3C1, PLGRKT, AHSA1, STAU1, RPS23, OGT, ABR, MON2, MCCC2, IGF2BP2, HSPA12A, PRSS56, SMARCC1, SNRPC, MYH10, UBXN7, ISG15, CLPS, SLK, TIMCC, ACSF2, DDX46, MCU, LPCAT2, ENPP3, RFC4, PIGS, GALC, SERPIND1, IGF2, RBM42, TP53I3, TCOF1, AAAS, TIPRL, COPS7A, NUDCD1, PHF5A, GSTM1, ELOB, SYK, DCD, SRPK1, NDUFS4, ITGAM, PROS1, ZNF326, STX7, MYLK, CDC5L, DHX36, PHYHIPL, CRAT, SLC25A13, MDK, ACAD10, THOC3, RBMXL1, FUBP1, PPIF, GPC3, MMP14, RAB4A, GPX1, PCNA, SRP14, CSTF3, PTPN12, RCC2, PHF6, SMARCA4, QTRT2, CUL1, PGAM5, HSDL1, PGRMC1, HSPH1, QTRT1, SGSH, MRPL45, OXR1, EGFR, MLF2, RFC3, FAHD2A, RAB25, USP47, NCBP1, MRPL4, THYN1, CPVL, SMS, PABPC4, SERPINH1, RPS28, RPS16, RABEP1, MMS19, CASP14, PBDC1, DSG1, TCF25, PIN1, CNOT9, RPS24, NPC2, CRIP2, ISYNA1, FTO, ARPC5, EXOSC3, TBCA, REG1A, AFG2B, SMCHD1, MSH2, MANBA, DAD1, PTP4A2, TUBB2B, TRMT10C, NUP37, ABCD1, PLBD2, ZCCHC3, FEN1, PBXIP1, DCUN1D1, PRKCD, LSM4, SAFB2, MRPS14, BAZ1B, TIAL1, SUOX, PPP4R3B, COPG2, CORO1A, TMEM256, CHORDC1, GMPS, DDX42, PRPF31, SF3B4, SSRP1, ACAD8, SMAD3, PYCARD, MSI1, ZYX, RBMX, RFC5, RRM1, IGF2BP3, ELAVL1, UBE2O, TGFBI, A2M, CAPN6, HNRNPH1, USP39, MSI2, ADD3, SNRPA, PRPF39, SH3GLB1, H3C15, MCM4, CFI, SERPINF2, LZIC, ADNP, LSM3, PRKDC, NAE1, RIDA, SUPT16H, WDR77, BID, RPL22, SGPL1, TGFB1I1, ATXN10, NCDN, FBN1, IGF2R, PRPF40A, HK1, LGALS2, CST1, NFYC, CNOT1, DFFA, HSPBP1, CFAP20, ALG2, SLC16A1, VPS37B, ZNF638, NELFB, SF3B6, ZAP70, FKBP11, SMARCD2, NIPSNAP2, SURF1, PCOLCE, OAS3, CPSF7, MRPS31, TRMT5, VPS33A, CEL, CLUH, CNPY2, TRMT1L, RBP1, SBSN, FUS, LARP7, RBBP4, PLBD1, LGALS3BP, P3H1, SEC61B, CDK4, ALDOC, C1orf116, C8A, U2SURP, RPS21, PRPF3, SCARB2, DDX23, MRPL58, HSD17B8, MRPL11, POFUT2, MPG, NT5DC2, SART3, WDR5, TRRAP, CPSF4, APOC1, SUMO1, DPYSL3, QKI, ATE1, ESYT2, MRPL47, RAD21, PIK3AP1, CAVIN2, MRPL38, PLD3, FIP1L1, NUP54, PLOD2, MACROH2A2, GBA1, F2, PRPF6, PLEK, SEH1L, IFI30, BRCC3, SPTLC1, KIAA1217, PLCB3, PRTN3, DTD1, EMILIN1, CTPS1, SLC30A9, CBX1, POLR1C, GTF3C4, CPNE1, UBA5, SWAP70, LSM1, HNRNPA0, THOC6, PSMB6, CENPV, RAB27B, NAP1L1, PAF1, RING1, SNX27, QDPR, PRKCA, PRRC2A, CRKL, PDLIM3, LAS1L, PRAF2, MRPS7, PRCP, XPOT, ARHGDIB, CLASP1, MAOB, FYTTD1, MMAB, SERPINF1, RPA3, MRC2, PDXP, CDK9, LSM8, CAD, SCYL2, HMGA2, BUD31, MCM5, CTSB, PNKP, THNSL1, RNMT, ECE1, RBBP9, BORCS6, NOP10, CALML5, TARS2, SLC1A5, RPS9, SIN3A, ECHDC3, AGO1, PDLIM2, DKK4, ITIH1, HTATSF1, ACSL5, IMPA2, ARL3, NHLRC2, NARS2, OXSM, AIP, RAVER1, SCOC, TUBB, PPP2R5A, MRPL34, LMO7, GSK3B, COG5, CHD4, RBM25, NOTUM, TSG101, BDH1, PTPN11, APPL1, OGA, TIMM13, PTBP1, MTARC2, ATP5PF, AGMAT, AQR, RPL18, ARMC1, SPRYD4, ZRANB2, DSC1, AGT, SREK1, H2BC1, RPA2, DAG1, EXOSC5, RAB4B, APPL2, CRABP2, ATAD1, INF2, RALGAPB, ALYREF, P4HA1, UPF2, RPL15, MRPS27, ZC3H15, TAGLN2, DHX29, NUP35, IWS1, MACF1, MRPS30, NHP2, DSG2, ENO2, ILF2, AHSG, SNX17, PPIG, EMG1, MRPL37, ACSS3, OVCA2, NSDHL, TRIR, ARHGEF2, MRPL39, TFAM, CHTOP, EPHX2, TSC22D4, CPSF1, CALD1, PAFAH1B3, COPS7B, PLG, GTF3C2, CTSH, PRPSAP2, SART1, ASMTL, CUL4A, G6PD, CPA2, COMTD1, NDUFAF4, PUS7, LTBP2, DNAJC13, SKIC3, RPS4X, SMARCC2, DENND4A, TJP2, ARPC5L, NECAP2, S100A6, YARS2, SMAD4, RBM14, FDX1, NDUFB3, IGK, IL4I1, XRCC1, PARP1, PSAT1, PPP1R12A, RPS3, LRPAP1, SNRPD3, RPS27, PFN1, POLR2B, SNRPE, PAPOLA, LANCL2, MCM7, FBLN5, PUS1, GNA13, ATP5MG, TWF1, NDRG3, DYNLT1, SMARCA5, SAE1, FKBP9, SDCBP, DBN1, GTF3C5, NFS1, PRRC2C, TOR1AIP2, CGGBP1, WRNIP1, HMGA1, MRPL15, RAB3D, SCLY, PRG2, CTSS, HDDC3, QRICH1, CEP41, OSTF1, HNRNPDL, LSM2, PYGL, TIA1, SMYD5, TAGLN, SPTB, TMX4, SRSF1, GPX2, RPS29, CBX3, RMDN1, MAT2A, MTA2, TRAPPC4, C4BPA, POLR2E, PPP1R8, DEPTOR, IPO4, TIMP1, SLC33A1, MRPS10, NUP160, CTSZ, RPRD2, DNAJC8, MRPL19, PLOD1, NHLRC3, SRRT, DDX21, ITIH2, APOBEC3B, NNMT, VASP, CPSF6, TNPO3, AGA, TCIRG1, THOP1, MCM2, CYGB, SEPTIN10, KBTBD11, TBL1XR1, FBXO22, HEXIM1, NAA50, ASH2L, FXR2, ELMO2, VIL1, UBR5, ADPGK, SNRPB2, MFAP1, KIF2A, TTC9C, ERH, ARFGEF1, NCBP3, DPEP1, RPL19, GTF2I, GPNMB, TAPBP, SEC23A, HAT1, RFC2, GOLIM4, BCKDHB, PELP1, LRBA, TSFM, CYP27A1, PIN4, TOP2B, AS3MT, MCMBP, APEX1, PLRG1, PEX11B, NUP107, CARM1, ECM1, COLGALT1, CPOX, NCOA5, RPL10, SETMAR, RNF20, PFAS, METAP2, SFXN3, AGPAT1, C8B, SAP18, PSMB9, SFN, CZIB, MGMT, GALK2, DCTPP1, RIC8A, PHGDH, TIGAR, CADM1, TMED3, PDE12, TMPO, PDS5A, ME1, FAM107B, METTL3, HEXA, HDAC2, WASL, SPAG7, WBP11, COTL1, PITHD1, LAMA5, PPP1R14B, C1QB, GPD1L, MMUT, UQCC2, TFRC, POGZ, RNF213, H1-10, PPP2R1B, NUP133, FLAD1, NUCB1, HSF1, EXOSC1, ABCF2, ITGB2, TBXAS1, HNRNPC, PALLD, PON2, CHAMP1, SLC3A2, TERF2IP, METTL1, DHX30, TAF15, PPAT, SON, STMN1, ACOT7, MRPL3, SPCS1, BCAS2, H1-5, DTYMK, RAP1GDS1, SNRPF, NUDT21, EXOSC6, DPP4, CFB, PPWD1, PRPS2, MFAP2, CNPY4, ZFR, DYNLT3, DICER1, FLII, SARS2, RBM15, RPS6, RBBP7, PIGT, DDX17, CCAR2, DPYSL2, ASPH, FUCA1, HBS1L, COPS3, DCTD, ECHDC1, EIPR1, CIRBP, SCRIB, CLPP, TRIM28, LGMN, ENY2, STRA6, PABPN1, EIF2AK2, MTHFD1L, ATP9A, WDR33, NAA25, DHX38, MRPL46, TOMM40, UNC119B, WDFY1, MAPK9, FERMT3, SNAP29, LYZ, WDR12, HCLS1, ASAH1, RAB11FIP1, MAPRE3, GCSH, RABGAP1, RAN, FKBP5, RPS5, ACYP2, APP, CTRB2, GSDME, C8orf82, ARMCX3, NDUFB11, PSMB5, NXF1, TMLHE, CSTF2, TUBB3, LDHB, COL1A2, CSTF1, DIAPH2, GUSB, GNAI1, KNG1, MAPK14, RCC1
